Gene lists read by software from the paper's tables and supplementary files (Rummagene). Names were converted to human gene symbols, whatever the organism studied; row order is not kept.

Genes (5): F10 F5 F7 F8 F9
Column: 12985_2024_Article_2539.nxml-Table_1-Flock

Paper: PMC11520396
